Paper: PMC12154116
Gene lists read by software from the paper's tables and supplementary files (Rummagene). Names were converted to human gene symbols, whatever the organism studied; row order is not kept.

Column: ijms-26-05317.nxml-Table_2-Gene
Genes (9): CCND2, MYC, GAPDH, BCL2, CDKN1A, PLK1, UHRF1, TXNIP, RUNX1
